Paper: PMC7196066
Gene lists read by software from the paper's tables and supplementary files (Rummagene). Names were converted to human gene symbols, whatever the organism studied; row order is not kept.

Column: CAM4-9-3174-s003.xlsx-File_1-CpG-associated_genes
Caption: sites from the blue module and 298 CpG sites from the brown module (Table **S2**)  Table S2  Click here for additional data file
Genes (418): ZNF134, DLX5, VSX2, HOXB2, PDE8B, BCL2, GHSR, GRIA4, TRPA1, BHMT, PRKAR1B, EPHA7, TBX20, CA4, PENK, SNAP25, DOK5, NETO1, ZNF625, THY1, ZNF677, GLUD2, KCNQ1, DYNLT5, SYN1, HTR2C, EYA4, CTNND2, RPS6KA2, SLC6A2, ADCY2, CCDC106, POU4F3, ST6GALNAC5, ATP10A, HYDIN, TMEM176B, FADS2, CRABP1, ACTL6B, ZNF135, SCARF2, CLIC6, EDN3, MBNL1, OSR1, ZNF177, SLITRK5, GBX2, CMTM2, NEFH, RXFP3, NEUROD1, HOXA7, GATA4, ECRG4, TF, STAC2, PDE4B, PRKD1, NEUROG3, NTRK3, NOL4, ALOX15, SCUBE3, FGF4, FAM163A, DPYSL4, SRD5A2, UNC80, CALCA, EPO, GCM2, GAS7, PRLHR, RGS7, NALCN, CBLN4, KCNN2, FLT3, HOXD10, GSX1, TRIM58, CLMP, GNG4, C1QTNF3, EPHX3, GPR88, BARHL2, ONECUT2, HBQ1, TRH, CDX2, DGKI, UTF1, OPRM1, FOXG1, PCDHAC1, ZNF660, PTGER3, COL14A1, FLT4, SLITRK3, MT1A, MEPCE, TLE1, CDO1, ATP8A2, PAX7, SOX17, COX7A1, COL15A1, TMEM176A, BDNF, TSPYL5, SORCS3, EOMES, HOXA6, CXCL5, NKX3-2, HTRA4, SACK1F, KIF17, ALKAL1, ME3, SLC49A3, PRDM14, TAL1, PTGDR, RASGRF1, PRAC1, ZNF606, PDE10A, AEBP1, ZNF454, VSX1, UCHL1, NFATC2, DRD5, CA8, SULT1A3, HTR5A, SPON1, GABRA3, YPEL1, ZSCAN18, RBFOX1, SLC5A7, ANGPTL5, LRRC3, LANCL3, SOX3, TCL1A, FGF3, LTC4S, PRRT1, CFTR, DOK1, GFRA1, LPA, TBX21, CNIH3, CALCR, OLIG2, CFAP100, NPY5R, SYN2, CHODL, NPY, ZCCHC12, KCNC3, CALCB, POU3F3, AJAP1, MYOD1, WRAP73, WNK2, VIPR2, SLC18A3, MEGF10, KCNA1, ZSCAN1, ALPL, IGSF21, CNRIP1, GLP1R, SPOCK2, ITGA8, SLC9A3, HOXB4, MSX1, PCDHGB7, ELMO1, POU4F2, AKAP10, COLEC12, TBXT, KIF5A, IHH, SLITRK4, CRH, PTPRM, FRMPD4, ACOT11, SHD, HAND2, ITPKB, SPAG6, NID2, CNTNAP2, CPLX2, HBA1, BEX1, HCN1, FERD3L, PTF1A, AOC2, CTSA, CUX2, MAP3K14, CNKSR2, FZD2, SFRP4, KCNB1, B3GAT1, WNT2, ADCY8, GPX3, CTNNA2, KCNA5, KHDRBS2, PTPRN, MTMR8, HOXD12, CYB5R1, HOXB8, ZNF671, CRHR2, NRSN1, LPL, LDOC1, SST, ZFP41, GPR26, DLK1, ABCA3, CR1, GATAD2B, ALX4, SFRP2, LIPG, KCNK17, PABPC5, RAB33A, MICOS13, SOX14, HTR1B, SLC22A16, CADPS, ZNF331, SPDYA, SMOC2, WNK3, HOXA2, SLC18A2, MLPH, CD8A, JAKMIP1, ADRA1D, CRISPLD1, PARD6A, SOX11, RAB3C, GALNT17, ADRA2B, SIX6, PDGFD, GPR6, GPC6, RAB37, GALR1, PCDH17, TAFA4, CCDC181, NCAM2, CACNA1A, ACTN2, SLC13A5, PDE4DIP, XPNPEP2, MACROH2A1, DAPK1, NELL1, IRF8, ST6GALNAC3, PTPRT, ISL1, UNC5C, GABBR2, ADRA2C, KCNIP2, TERT, NPTX2, ACTA1, ASCL1, GDF10, ST8SIA5, ALDH1A2, SALL3, NPAS4, ZNF132, ZFP28, SPMIP5, INA, SLC5A8, EPDR1, EDNRB, TFPI2, PRKCB, ZNF154, ARMCX4, ADRB3, PAX3, CFAP44, GRM6, GAD2, GRIK3, POU3F1, SCRT1, SSTR4, HOXD4, EVX1, HOXA11, LTBP3, PCDHGC4, PCDH11Y, GREM1, HOXA9, LIN7A, PHOX2A, DCC, TMEM35A, WT1, MKX, TRHDE, SCTR, NEUROG1, PDE1C, PNMA2, ZNF415, SYNGR1, ZIC3, TBX5, ARHGAP4, LRFN5, EPHA5, EPB41L3, SOX8, CD8B, ZFP82, HBA2, NFAM1, LYPD5, HOXD9, GRIK2, TMEFF2, NKX6-2, ADRB1, RSPH9, ADCYAP1, TLX3, WDR17, CELSR3, RELN, GUCY2D, ALDH1A3, CRMP1, KCNA6, CLDN11, TRPC5, KCNJ6, CHAD, ADAMTS18, HS3ST2, HCN4, CA3, ZNF540, RIC3, PROKR2, FOXF1, BEND5, SLC2A14, LRRTM1, PPP1R9A, GNA14, NKAIN4, SLITRK1, GJD2, DPYS, BOLL, RAX, ZNF83, LHFPL2, MICU3, CDKN2A, PTPRR, LXN, KLF11, GAL3ST3, CSMD3, CIMIP1, PTGIS, DDAH2, RIMS4, KCTD8, RYR2, LHX5, CKMT2

Column: CAM4-9-3174-s003.xlsx-File_1-CpG-associated_genes_1
Caption: sites from the blue module and 298 CpG sites from the brown module (Table **S2**)  Table S2  Click here for additional data file
Genes (245): PBOV1, DEFB118, MYH4, PPP2R2B, TRIM49, SCN7A, TIGIT, RGSL1, CPXCR1, GREB1, NLRP10, IL17F, WFDC10B, KCNK18, CYP1A2, USH2A, PNLIPRP2, DEFB119, TRHR, ZNF610, CCL22, MAPK15, TAS2R16, PAEP, CCM2L, OLAH, GJA10, EBI3, IL17A, DEFB123, PRDM7, OR1D2, TAS2R9, CNGA3, MAGEB3, GRM8, BPIFA3, BTNL2, PLCE1, RNF133, FCGR3A, SLC3A1, GUCA1A, BMP15, RBP3, CCL3L1, IFNA8, C19orf18, DMRTC1, DCD, SLC22A8, CLEC4D, SLC30A8, DEFB106A, RETNLB, OR7A5, LRRC15, B3GALT1, REG1B, CCT8L2, C1QB, IQCF2, COX4I2, RNASE8, TM4SF19, MAGEA3, ARPP21, CNGA2, SLC26A3, MAGEA8, LY9, PRB2, MYBPH, FCRL3, SCGB1D2, C8A, DEFB105A, NOS3, DNTT, GK2, SLAMF7, OPALIN, CACNG5, REG3A, SLC17A2, CD1B, SLC17A4, TNP1, MS4A12, DPP6, CSRP3, CNTNAP4, CEACAM7, TRPM8, FCN2, CD300E, AQP8, FGG, MMP26, OR2W1, ZBTB32, PRODH2, CD80, LALBA, TRIM42, IFNA21, ASAH2, PATE1, SARDH, C8orf34, LYZL4, SCGB2A1, FAM135B, ATP10A, VTCN1, FCER1A, JCHAIN, OCM, LINGO2, IFNL3, CLEC4M, BEND2, KRTDAP, CDH18, CFAP107, DDX49, ADAM21, ITIH2, ELSPBP1, CYP11B1, MMP13, OR2C3, PDCD1LG2, GDF2, LACRT, FXYD2, OR3A3, C3orf22, KRTAP15-1, CBY2, OR51B4, CACNG3, PDILT, CYP4F2, KLK2, PNOC, MEP1B, ACTL8, CCL4, CCDC70, RFPL1, SMCO4, TMCO5A, IL25, EPPIN, SLC6A18, PGK2, CFHR5, KRTAP20-1, TNFRSF10A, GPSM1, MAGEC3, XAGE3, TRIM31, PAX4, ATP6V0D2, KRTAP13-3, OR12D2, SPAM1, HFM1, SEMG2, ITIH6, SPATA16, BPIFB6, PRSS55, CFHR1, KRTAP5-9, ATP4A, WFDC12, OR12D3, SEMA4G, TNMD, SPACA3, FCGR3B, F10, CA1, BFSP2, SERPINA12, BPIFB3, TRIM63, LUZP4, OR1A2, NR1H4, LCN12, KRTAP26-1, ABCA4, KRTAP8-1, DEFA1, ALDOB, SPATA3, KRTAP11-1, INS, CTNNA3, RAI2, LRIT1, SLC24A2, OTOA, VHL, CFHR2, DLC1, TAB3, RUNX3, TEX15, SCNN1D, CYP2A7, EDDM3B, CCDC183, MNDA, PRSS1, UBQLN3, PIP, FSHB, DEFA5, CD5L, TBC1D3C, BPIFB4, REG3G, CNR1, DDX4, SLC17A1, MAGEA6, RNASE6, WFDC11, OR1F1, DEFB125, MFAP2, MAGEB6, DEFB126, PTP4A3, OR2F1, PTH, NXF2, RFPL3, CYP11B2, RGS8
